Source: Rummagene, which extracts columns of genes from supplementary tables. Genes are given as human symbols even where the study used another organism, and not in the table's order.

Genes (48): HEY1, FASTKD4, ANAPC5, TRIM16, CDK11B, CREB3, SP2, CDK9, MCRS1, CDKN1A, CRADD, HOXB6, CREB3L1, BANP, LIMS1, CDK11A, PHF20, UBN1, NFKB1, CCNT2, HOXB7, TSC22D3, NFAT5, PPARG, FOXN3, PRMT5, NEK6, NOL3, CITED1, KLF12, NFATC3, MEF2C, BMF, CDK20, TEAD3, CHFR, DAPK3, PCBP4, ZFP36L1, PLAGL1, CARD8, SOX18, ZEB2, KLF13, NRF1, JUN, HOXB9, BHLHE40
Column: 1471-2164-7-217-S2.doc-0-Transcription_factors_induced
Caption: which are involved in apoptosis, cell cycle, development, morphogenesis, and oncogenesis as described in **Additional file 2a**  Additional File 2Aroclor 1254-regulated transcription factors and genes involved in regulation of cell cycle and apoptosis. In these tables Aroclor 1254-regulated transcription factors and genes involved in regulation of cell cycle and apoptosis are listed including their Entrez Gene identifier, their chromosomal localization and the numbers of AhR sites identified in their promoters  Click here for file

Genes (44): CARD10, RBBP6, NPAS2, CDC25A, CDC26, PCGF2, CENPF, TIA1, MAD2L1, EMP3, AFF4, PML, BTG1, MLLT6, CIDEB, LGALS1, ID2, CGRRF1, EAF2, PBX1, STIM1, RFXANK, SH3BP4, TAF2, ANAPC11, NEDD9, HBP1, CNOT2, RUNX1T1, RBAK, TNFSF12, NIN, TNFSF10, NLRP2, CDK3, MLXIPL, REST, HCFC1, MTCP1, NTRK1, IRF7, MBD1, SON, SMAD4
Column: 1471-2164-7-217-S2.doc-1-Transcription_factors_repressed

Genes (24): EMP3, NTRK1, EAF2, TNFSF12, CDC25A, BTG1, TNFSF10, NLRP2, CARD10, LGALS1, NEDD9, CDK3, NIN, STIM1, ANAPC11, TIA1, MTCP1, MAD2L1, SH3BP4, RBBP6, CENPF, CDC26, CIDEB, SON
Column: 1471-2164-7-217-S2.doc-1-Transcription_factors_repressed_1

Paper: PMC1590027
